Paper: PMC7257878
Source: Rummagene, which extracts columns of genes from supplementary tables. Genes are given as human symbols even where the study used another organism, and not in the table's order.

Column: medscimonit-26-e921815.nxml--Gene_symbol
Caption: ESR1, STAT3, VEGFA, IGF1R, SMAD2, FGF2, DICER1, ACTB, CDK6, MET, FOXO1, ETS1, and HBEGF (**Table 3**)  The top 14 hub genes with the degree scoreKRASESR1STAT3VEGFAIGF1RSMAD2FGF2DICER1ACTBCDK6METFOXO1ETS1HBEGF
Genes (14): ACTB, CDK6, DICER1, ESR1, ETS1, FGF2, FOXO1, HBEGF, IGF1R, KRAS, MET, SMAD2, STAT3, VEGFA
